Paper: PMC11273259
Source: Rummagene, which extracts columns of genes from supplementary tables. Genes are given as human symbols even where the study used another organism, and not in the table's order.

Column: etm-28-03-12651.nxml-Table_I-Unnamed_1
Genes (8): NLRP3 TJP1 GAPDH NCF1 CYBA GSDMD TRPV4 CASP1
